Paper: PMC6561742
Source: Rummagene, which extracts columns of genes from supplementary tables. Genes are given as human symbols even where the study used another organism, and not in the table's order.

Column: mmc5.xlsx-Sheet1-Gene_names
Caption: See also Figure S2 and **Table S4**  Table S4. Gal4-PCGF Fusion Protein MS Results, Related to Figure 2Values of the LFQ ratios of the different PRC1.1–PRC1.6 components obtained by MS/MS analyses in the Gal4-PCGF1-6 fusion immuno-purifications (anti-Gal4) from 293TRex cells
Genes (33): AUTS2 BCOR BCORL1 CBX2 CBX4 CBX6 CBX8 CSNK2A2 E2F6 EP300 HDAC1 HDAC2 KDM2B L3MBTL2 MAX MGA PCGF1 PCGF2 PCGF3 PCGF5 PCGF6 PHC2 PHC3 RING1 RNF2 RYBP SCMH1 SCML1 SCML2 SKP1 USP7 WDR5 YAF2

Column: mmc5.xlsx-Sheet1-Unnamed_10
Genes (16): AUTS2 BCORL1 CBX2 CBX4 CBX8 CSNK2A2 EP300 KDM2B MGA PCGF3 PCGF5 PHC2 PHC3 RING1 RNF2 YAF2

Column: mmc5.xlsx-Sheet3-Unnamed_1
Genes (36): AUTS2 CBX2 CBX4 CBX6 CBX8 CSNK2A1 CSNK2A2 CSNK2B E2F6 EP300 FBRS FBRSL1 HDAC1 HDAC2 KDM2B L3MBTL2 MAX MGA PCGF1 PCGF3 PCGF5 PCGF6 PHC1 PHC2 PHC3 RING1 RNF2 RYBP SCMH1 SCML1 SCML2 SKP1 TFDP1 USP7 WDR5 YAF2
